Source: Rummagene, which extracts columns of genes from supplementary tables. Genes are given as human symbols even where the study used another organism, and not in the table's order.

Genes (24): APOA1, ANPEP, PRKG2, CST3, PLOD1, PRDX1, BTC, EEF1A1, LUZP2, CHTOP, PTGDS, IGLL1, MDH1, TPI1, GSTM2, HSP90B1, HSPA8, PDIA3, HEXB, LDHA, H2AC14, CD80, JPH3, ENPP2
Column: main.nxml--Gene
Caption: albumen from hens fed the TP400 diet and those fed the basal diet (Table **5**)  Differentially expressed proteins in albumen of 400 mg/kg TP group versus control group.1JPH3OIHHEXBLUZP2CD80HSPA8HSP90B1PRDX1OvoDA3GAL11GSTM2CST3AVDPDIA3ENPP2IGLL1—IGHV3-48BTCPTGDSCHTOPMDH1TPI1LDHAANPEPAPOA1PRKG2PLOD1HIST1H2AJEEF1A

Paper: PMC7587682
